Paper: PMC10287159
Gene lists read by software from the paper's tables and supplementary files (Rummagene). Names were converted to human gene symbols, whatever the organism studied; row order is not kept.

Column: elife-88345-fig3-data1.csv--Unnamed_0; elife-88345.pdf-2-DUX4_target_gene; elife-88345-supp2.xlsx-Sheet1-Unnamed_0
Caption: Source data for Figure 3 provides the parameters of the promoter switching model for each of the 8 DUX4 targets, derived from 5106 DUX4 -ve FSHD single cells and 27 DUX4 +vs FSHD single cells seperately
Genes (8): RFPL4B, RFPL2, RFPL1, PRAMEF2, PRAMEF1, PRAMEF12, TRIM43, ZSCAN4

Column: elife-88345.pdf-1-PRAMEF1mRNA_copy_number_m
Genes (6): RFPL4B, PRAMEF2, RFPL2, PRAMEF12, TRIM43, ZSCAN4
